Gene lists read by software from the paper's tables and supplementary files (Rummagene). Names were converted to human gene symbols, whatever the organism studied; row order is not kept.

Genes (852): NDUFAF3 CXCL2 MSMB CRYAB IL1R1 DIPK1A ALB CIMAP1B TBC1D8B PTPRE GSTM3 ADAMTSL4 MRPL16 PWWP3B ARL4A OAS2 FGG APOC3 SLC13A5 DECR1 RRAS MT1M INHA HMGCL HERC3 AGXT TMPRSS11E IFIT5 HNMT MT1H TDO2 IL32 RAB8B NNMT THBD FCGRT VGLL3 H1-2 RNF183 TMC4 OS9 ORM2 TMEM37 ACOT2 SAMHD1 ARHGAP6 CFB MT1F CASP1 CTSL CFI SLC25A28 NEDD9 MOV10 FHL2 TNS1 IFIT3 CDCP1 A1CF UPK3A AGR2 HES1 ANPEP RARRES2 MT2A MX1 CAVIN1 TACSTD2 NUDT7 PSME1 CPM CTU1 FBLN5 OLR1 PLEKHA4 DDX60 HACD4 EXOC3L1 NCOA7 LIPA STK17B LIPH RAB12 SERPINB1 ERAP1 MT1X ANXA8 ACSM2B CALCOCO2 HCAR3 SP140L AGT CLMN CTSD SUSD3 FKBP5 NR5A2 MAT1A PSMA2 NABP1 IFIH1 XAF1 RNF213 TANC2 PARP14 CITED4 SEMA4B H2BC5 VCAM1 DDX60L MTTP TMEM62 MUC3A SERPINA1 RBCK1 IGFBP7 SERPINA5 STOM CPEB2 F10 IFI6 GLIPR1 PDIA3 UBE2V1 SLC16A3 CD164 BICC1 APOBEC3C PDE8B SFXN3 PDIA5 ASGR2 SEPTIN6 CCL15 TCIM ERP27 ACAP1 CASP7 SLC30A1 LAMB2 SERPINA3 ABCC6 ACOT13 PLAGL1 P3H3 ALDOC LTBP3 PLEKHA2 C1orf56 MGLL TOR1B ABCC3 TINAGL1 CCDC80 CYP2J2 CSRNP1 STARD10 TMEM140 ITPKC RIGI SHROOM1 ACMSD STARD5 LHPP CCL20 SP110 GSTA1 POR IFI27 LGALS3BP MUC1 GBP2 PSMB9 BTN3A1 GBP1 EGFR UGCG BIRC3 ACSL4 COPZ2 SDHA RHOB MBNL2 MARCHF2 GCNT3 NR1H4 BKGD DKK1 UBALD2 FBXO4 MRPL53 GSTM4 EIF2AK2 RASSF4 PLCD3 IFIT2 FGA PLA2G4A BOLA2B TLCD2 PSME2 SP100 WNT5A FRMD4B KLF10 TGFBR2 PDGFRL TMEM176B IP6K3 INO80B DHRS7 GRHL1 TBC1D2 FBXL8 RNF149 TNC ME3 HLA-B H4C8 REEP5 BCL6 SLC38A3 UNC93B1 SELENOO LTBR ECE1 BTN3A2 OSMR DCDC2 SMIM1 MT-ATP8 SFN IFITM3 GLIS3 NUB1 HSD17B11 ISG15 FBXO6 MLPH MTUS1 EPN3 NDFIP2 NMT2 PRSS23 CDH3 OPN3 STK39 TYMP APOBEC3G F12 TMC5 ZFP36 VSIG2 SERPINE1 GFOD1 CD58 PIK3AP1 FXYD3 PLAAT2 MPZL2 B3GALT4 PGCKA1 IGFBP2 PHLDA2 CXCL11 CD55 COMT TGFB1 MET FAM110C SLC15A2 SLC19A3 PLOD2 ERLN PCSK5 FOLR1 TRIM25 MELTF SLC17A9 UBE2L6 C1GALT1C1 APOL6 STAT1 TNFRSF10C ALOX5AP CTSH TXNDC15 FUCA1 TAP2 XRCC4 NOL3 DUOXA2 NT5C3A HLA-A NR3C2 SORBS2 ANXA1 ARHGDIB GADD45B GPR87 GGT1 BHLHE40 C19orf33 RAB42 GLRX UGT1A1 S100P CTSO TM4SF18 C1orf116 IRF9 GUSB LGI4 G0S2 LDHA C2 ERP44 KRT6A TM4SF4 CXCL17 IFI35 CFH CCND1 PLA1A DEPTOR MT-ND4L FAM3B RBP4 HSD3B1 ATP8B1 MGAT4A PAG1 TRANK1 GTF2B ITM2B IGSF8 DHODH ARRDC4 SAA1 RILP P2RY6 TNFSF10 F3 IL4R TNFSF13B MYLK TAPBP CXCL8 RAB27B PSMB8 LRP10 ACSL5 SDC1 MX2 MIF ARHGAP27 RAMP1 RUNX1 GRN RASEF PGC LBP MMAA ZCCHC2 ITGA1 RSAD2 TM4SF1 IFNGR1 SEL1L3 NFIA IFITM1 F2 GBE1 PLEK2 ZNFX1 LAMP2 GJB1 GSN LGALS3 CD40 CBR1 PRSS8 UGT2B7 VTN VSTM2L IL1R2 MVP BAG3 PLAAT4 HSD17B8 RAB26 RPRD1B BAAT SLC37A4 ARID5B HAAO SYNPO B3GNT3 SQOR SPINK1 EMP3 DGAT2 EMC3 FMO5 PRR15L PLOD1 APH1B SLC67A1 PTPRJ LGALS1 LRG1 SERPING1 VWCE PEX11B SAT1 P4HA1 GRAMD2B MBNL3 WNT4 LSP1 CLIC5 DNAAF1 IGFBP4 IL2RG CD3G TM4SF5 CLDN4 IFIT1 RASGRP3 LGALS9 PELO LMO7 TMEM45B GBP3 ALOX15B PDLIM4 STAP2 ALS2CL APOBEC3F BATF IFI44L LAMC2 MFSD12 NCEH1 LETM2 CBLC STARD4 BLVRB CLDN1 BMP1 PNCK MLXIPL HERC6 SECTM1 MT1E CD9 CHPF PLAUR PARP12 TMT1A KRTCAP3 PTRH2 TRIM38 VAMP5 JUNB TMEM154 LRP11 OBSL1 MED31 PSMB10 CPS1 CHPF2 FMOD MBNL1 CYB5R3 SLC41A2 FUCA2 HERC5 NLRC5 KRTCAP2 SGK1 PPARG LMNA IRF2 HPR EMC2 SOX9 CRYL1 OAF POLD4 ASL TACC1 LTB CDA PSAPL1 RBM43 HSD17B2 GSDMB HLA-F TUBA4A GLA COXFA4L3 H2BC12 GSDMD EGLN3 MYC SCARB2 SCARB1 CTSA A2M AMBP NAA38 KNG1 ENDOD1 S100A6 CXCL10 SGMS2 HCAR2 ERO1A PRSS3 IRF1 TST HGD MYD88 EPHX1 FUT2 P4HA2 STX11 SELENOM C8G CASP4 MBL2 BATF2 MAOA PSORS1C1 ETS1 HLA-E DTX3L S100A9 CAV2 H6PD LIMCH1 CD3D PHF11 CMPK2 IGF2 PNPT1 CARD16 ZNF395 TMEM61 TRIM56 FBXO32 TRIM69 ARSA GALNT3 VWA1 HP TRIM14 STAT2 C11orf98 ASGR1 PBLD CREB5 PRSS22 FGB ACSF2 LAD1 SLC15A3 RGS20 SPAG4 HABP2 KHK TMEM59 MAOB TAP1 FKBP7 LOX IFI16 HEXB CD109 LAMB3 MAP3K8 SRD5A3 LURAP1L HPD ORM1 PSMA6 BST2 RABGAP1L IFI44 UBA7 ETFB NUPR1 C1S PRKCE ADAM28 ENPP2 SIL1 EPSTI1 APOL2 ZG16B CEACAM1 NSDHL SERPIND1 TRIM21 RFTN1 RNF103 CYBA SHFL ESPN SLC49A3 CD47 CPED1 ITGA2 KRT7 LEAP2 H2AC6 PNMT GIPC2 TCIRG1 SLC44A3 PROS1 LGMN AREG ALCAM PAPSS2 TC2N BSCL2 CD74 PNP SFTA2 TSPAN31 PYGL PROX1 MAP1LC3B2 TRADD TENT5A MPZL3 NCF1 SLC16A4 TMPRSS2 CEBPD CCND3 APOA4 PDCD4 PML KDELR3 C17orf67 ANGPTL4 PLSCR1 CYP3A5 SERPINA4 GLTPD2 ICAM1 DUSP1 BCO2 CLU HELZ2 FGL1 AZGP1 CTSB PCSK6 IFITM2 HSPA1A GBA1 LAP3 TBC1D2B FILIP1L OAS1 TMEM102 CXCL16 LAMP3 TGM2 NFKBIZ GALK1 IFITM10 CIDEB C3 DENND2D GPX3 FAM114A1 ITIH1 ITGB6 APOH AKR1C1 EFEMP1 TMT1B IMPDH1 IL18 ZDHHC14 FGF11 OASL TRIM22 EMC7 SOD2 B2M EGR1 STX12 BAIAP2 WFDC3 PEX6 MAP2 TMEM176A CCPG1 DUOX2 SULT1A1 CD68 IL1RAP ENPP5 C1QTNF1 KLF4 PARP9 PON2 RAB20 MST1 HPS3 SERPINF1 MDH1 SLFN5 PGK1 DPP4 MASP1 NFIC ANG RNASET2 SAA4 SAMD9L PTGS2 GC CPT1A CSF3R BACE2 SAA2 FXYD5 PLD1 DUSP7 B3GNT8 ODAD3 NAGS SLC30A2 C2orf72 SEC14L2 PLP2 MT1G C1orf115 TIMP1 C1R IL13RA1 ETV7 RRAD USP18 P2RX4 CPQ KCNJ16 TCEAL1 NHERF2 AGR3 SCNN1A ZG16 PTAFR AIG1 CHCHD2 ZBTB20 ST3GAL6 TRIM5 JPH2 THBS1 COX7A1 PLG ACSM2A SPOCK2 C1RL SULT1A2 GPRC5A GALNT2 ACADVL LGALS8 SERPINC1 PFKP SCIN RTP4 SH2D4A CD59 QSOX1 PRRG1 SEC24D SNAI2 PROCR CYP11A1 SCUBE2 SLPI IGSF23 SERPINF2 TXNIP KLB PYCARD CP ALDOB SYT7 BTD FOS APOL1 IRF7 PAM ITGA3 BCL3 CAST CAV1 EHD2 OAS3 DEFB1 F8A1 FAH NIBAN2 SH3TC1 MOCOS TF NAGLU IL18BP CYB5R1 HLA-C ZC3H12A ORMDL2 PARP10 PTGES MICA NAAA ADAM15 CLYBL FABP1 PLAC8 ABLIM3 NMI ISG20 CYP1B1 AHSG KRT23 TIFA TMEM91 CPD RGCC SLC2A1 LMF1 TFPI MYH14 HSD3B7 IL15RA NDRG1 SIAE ENPP1 SDCBP2 VTCN1
Column: EMS151900-supplement-Figure_7_Source_Data.xlsx-HLC_D33_DEG-Logfold_change_threshold_1_0_1

Genes (1443): AHR RNASET2 GSTM5 IGF2 HSP90B1 LRRC17 AQP11 SRGAP3 CDO1 TUBA4A THY1 SAA4 PHYH AKR1C3 ADAMTSL4 IDH2 NQO1 ICAM1 SMOC1 C1orf162 SERPINA5 GALNT5 ADGRD1 SRM LGALS1 H2BC21 BEX5 CXXC5 SLC27A2 DNAJB9 MYH14 GPX3 COX7A1 FOXA1 HES1 ZHX3 UGT2B4 MBNL3 AFMID GHR SLC39A4 CPN2 TMEM86B TAP2 NINJ2 S100A1 APOB RBP1 STARD6 ANGPTL6 HMGCL GPNMB MLXIPL INHBE PGLYRP2 TMEM176B CTU1 STAB1 TBC1D8B C3 PCSK9 PIK3C2G CYB5R1 VSIG4 UGT2B7 SHBG FGFR4 IQGAP2 GATA1 AADAC REEP6 HBZ SUCNR1 DENND3 PROSER2 LCAT H2AC6 RAMP2 AMN GNG11 SP110 HOXB3 FCGR2A FBXL22 SEC14L2 KLF9 C1S VWA1 AKR1C2 SPTSSB PALMD SLC39A5 MEF2C TMEM64 PPP1R3G ALDH8A1 PGAM2 PLPPR1 PBLD ANPEP NCKAP1L PAH PEG10 ZDHHC14 MYC NR1H4 ABAT COLEC11 EGFR ZEB1 TMPRSS6 EIF5A PTH1R DNAJB1 CLGN SCG5 CYP4F12 LRRN3 DBI NPTX2 N4BP2L1 FCGRT MT1G PIPOX LGALS8 GOLIM4 C1RL PSMB10 HAAO COL6A3 DUSP23 CAVIN1 BCL6 TST SGMS2 TPD52L1 HLA-C CYRIA MET NDRG1 GLUD1 RBP4 HBG2 UPK3A GLS2 LCN12 MT1F NAALADL2 PLEK MAT1A PLOD2 TFPI EFHD1 H6PD ESPN RAB32 FAM151A GPAM PLAAT4 MT1HL1 IER5L RPL10A GFRA3 ASB9 NMI HNMT ADH6 ACOT12 BTG1 AFP TXNIP MOCOS TFPI2 TMEM82 RPL3 CASP10 GJA4 TCEAL1 CTSO SHFL MBNL1 LMO7 STAB2 ACMSD FTCD SLC51B TCIRG1 KRT222 RDH16 CYP4F2 SDHB SULT1A1 SQLE MMAA ACSF2 ENPP5 GOT1 PCSK1N MT-ND2 RCL1 EDIL3 SH3TC1 SERPINA11 KHK RAB26 FADS1 ZNF503 SLC51A ACACB IGSF6 CFH STEAP2 HOPX CPS1 ALDOB HSD17B11 VWCE PDGFC PCK1 C1QB AFAP1L1 ABCG5 TIMP3 CLU RNF103 ITPKA VMP1 SMLR1 SLC1A2 SERPINB1 RHAG FES GIMAP1 CD79B ESAM PUS7L GCNT3 CDH15 RETN MBNL2 ZBTB20 ETFBKMT ABLIM3 FXYD1 ZNF563 RDH10 FMO5 MT1B NYNRIN OR2B6 AQP3 SLC16A11 IL1RAP SSTR2 H1-1 CD93 EMP3 ID2 THRB CDH5 IL1RN CREB3L3 SOD2 MT-ND6 SLC2A2 TACC1 CYP2J2 MPC2 PON3 ABHD14B CPQ GLYATL1 GPD1 SIL1 EVA1A MT-CO3 ANGPTL8 PPM1L DPYD SULT2A1 CBLC FOXP2 MANF SDC1 XPNPEP2 NEU4 UGT2B10 ETFB POLD4 CPT1A PAGE4 DNAJC12 HLA-E ASS1 ERLN UBE2L6 RASSF5 ALB IFIT5 SLC25A47 RAC2 RALYL IL17RB HRC ASPDH TENT5A GADD45B PPIB HAL TMEM220 PLA2G1B FN1 SOAT2 SCARA3 CTSD H4C8 CCDC69 HGFAC CHST13 PARP12 CBR1 ALOX5AP GJB1 CASP4 PKHD1 GAMT ANKS4B CADPS2 HGF PC PYROXD2 IRF2BP2 CROT H4C3 RAB3C FAM178B SERPINA6 ARHGEF28 THPO TIE1 HADH LDHA SOX18 DHCR7 CNRIP1 NR2F2 APOA1 WFIKKN1 APOE MAP7D2 FOS SLC27A3 BAAT CD7 ZCCHC2 C11orf96 MMAB RHOU RAPGEF4 SLC17A5 ADH4 F12 VTN PTPRN2 MAN2A1 HBM PLEKHA2 TMT1B CA2 DERL3 GCLM FOLR2 FEZ1 LRG1 GLIS3 CRHBP FGA DTX3L OPN3 MST1 SCARB2 IFIT3 NUGGC KLB OLFML3 MARCHF2 CD36 ADRB2 TNFRSF14 ACSM3 TFF2 ABCA6 SERPINA7 HAND2 CCPG1 SLC40A1 SFXN3 SERPING1 SYCE1L EFNA1 GIMAP4 HP LECT2 MGST2 MS4A7 AHSG GLTPD2 FGB TTR EGR1 SERPINI1 BKGD MCCD1 PON2 NIPAL1 H2AC20 THBS4 NHERF2 RPL34 GM2A ACKR5 GBP4 NKD1 GUCY2D MRC1 NPW IRAK2 TLR4 RASGRP3 MX1 MGMT TAPBPL CAV1 TDO2 GPX7 SPRYD4 ACAA1 NAB2 GC COX6A2 CALCRL PRRG4 PPP1R1A OAS1 RPS6KA3 PHLDA2 BCHE OTC SMIM13 HSPA1A CPEB4 FRMD4B PDIA3 FERMT3 ABI3 ERAP1 H4C11 RPL26 NPR3 SNCG MROH8 ANGPTL4 SPP1 SGK2 POSTN NAGS NR0B2 LIPC HFE SCML1 GLDC TRIM55 DYNLT5 COTL1 MT2A PRR15L MYLK GLB1 CLDN14 IFI16 FGG SPAG4 APOH RBM43 AGXT2 EPHX1 APOC1 H3C10 SELENOP AKR1C4 DUSP9 APH1B H2BC5 EMCN CCND1 TGFBR2 C1GALT1C1 DCDC1 SLC38A3 GMFG SH2D4A HCST C1QTNF6 C1R SLC30A10 SULT1E1 MSMO1 FAM3B KNG1 IL1R1 STAP2 HLA-A MT-ND1 PLA2G7 LAMP2 DHRS7 MAPK13 AGA ACAT2 PTPRH CSF1R PCOLCE2 CMYA5 RTN4RL2 IL32 FMOD AIG1 A1BG GOLT1A TM4SF1 NR5A2 TSPAN7 PDZK1 ART5 F11 SLC15A1 MT1X MOGAT3 IFI35 SAMD4A SLC25A25 SLC25A28 TF SLC43A3 PEX6 HMGCS2 CCDC3 NFIA HKDC1 AHSP TNS1 CENPM ME1 TDRD15 LIPA PPP1R3C RDH12 ETNPPL LGALS3BP SUGCT SULT1C2 HGD HSD17B7 RPL7 RHOBTB1 ORM2 AGR2 CYP4F3 FLVCR2 MAOA CYGB STAT2 PLA1A HERC3 SOX6 IFIH1 TSPYL5 FCER1G OXT IFI6 KRABD1 PSME1 CDH1 HBE1 CD58 BHLHE40 RNF149 PAG1 SLC26A3 ARID5A JUN PEG3 CYBA P4HA2 GNMT PRODH2 SERPIND1 GIPC2 SYNPO2 TNFRSF10D PGCKA1 CNGA1 AGTR1 ACAT1 CPNE8 AIFM2 NHERF1 ZG16 PIGB LPA LGALS3 ZEB2 PHF11 APBB1IP GSDMD MRPL53 KDR PSMB8 PROZ PID1 TPCN1 BMAL1 TTC22 PLEKHA4 CPVL PROX1 PTP4A1 RHEX PF4 ENG HMGCS1 SLC37A4 SLC22A7 EXOC3L4 PLCB1 MVD IL33 DUSP6 SLC25A18 NAT1 UPK1B CTSB ECE1 IGFBP7 CFI MT-ATP6 SGCE HBG1 SAT1 MT-ND4 CFHR1 DNASE1L3 ANXA9 FADS2 GCGR CYBB SAMSN1 EBP PAQR9 COBLL1 KLF3 SLC9A9 CD74 LURAP1L ASGR1 PRKCH RHOB ADAM9 ENPP7 F2 ACOT2 MGST1 NPC1L1 BTD SORL1 DPEP1 HLA-DMA MT-ND4L TINAGL1 MPC1 CYP19A1 RFTN1 C8A SLC13A5 CXCL17 ALCAM DRAM1 C2 EHBP1 DDX60 ADGRE5 PARP9 HSPB1 MT-CYB FGL1 NR1I3 SLC25A45 RND3 FOLH1 CPEB3 C5 ETV1 SLC30A1 RPS23 AMDHD1 HOGA1 MT1H ONECUT1 SERPINA3 LEPR CTSH IGSF23 CXCL12 ADAMTS6 PVALB CCL20 LDLRAD4 G6PC1 KITLG PDE3B NGFR ORM1 HPS3 FYB2 PLXNC1 LTBR COL1A2 ATP7A STEAP1 TAL1 CD47 ZNF395 SPI1 TRIM6 EDN1 DAB2 SDF2L1 GSN NPC1 TBC1D4 SDC2 BGN FAM114A1 FOLR1 KIF12 BHMT2 RNASE6 COL3A1 AKR1D1 SP140L CTSS DDX60L PCOLCE BTN3A2 ASPH SYT1 A2M TFR2 ELK3 TCEA3 SLCO4C1 TMEM176A FRRS1L LMO2 ALDOC F13A1 TRANK1 DIPK1A LGMN RRAGD KLF1 TNNI2 TYMP STOM ROBO1 SYT12 AK4 ZFHX4 TMEM91 PTPRB GSTA4 COMT MT1A KDELR3 ANGPTL3 UBE2V1 ST3GAL6 CCDC198 SERPINA1 GUSB ANG TAT SDSL SERPINC1 SLC7A9 NUPR1 KRT23 PDIA4 C1orf115 GGT1 CLEC1B DHODH IFITM2 TMBIM1 SRD5A3 SLC4A1 SLC22A31 RFLNB HAMP PLA2G12B ZNF467 NR2F1 SORBS2 FLT1 MEP1A SLC19A3 CD164 PSTPIP1 FBP1 TXNRD2 CD82 COL5A2 HPR ADGRG6 SCD GK C4BPA H2BC12 SULT1C4 ASL TYROBP CDHR3 ALOX15B SNORC IRF8 SPRY1 RHBG RGS3 ABCD3 FBXO4 MAF CDC42EP5 GHDC A1CF USP18 HAPLN1 HSPA5 CIDEB CRIP2 LYZ P2RX4 ATF7IP2 DHCR24 FDPS H2AJ NEDD4 PBK APOC2 RNASE4 IGFBP4 AOPEP RABGAP1L LYVE1 TAPBP GLUL LPXN SOBP SORD GATM ARPC1B SMPDL3A ITIH3 GCKR SIAE ABCA8 ITGA1 GPR137B PLIN5 FKBP7 KRT6C NFKBIZ ECM2 IFIT1 ASPG ECH1 ICAM2 RUNX1 LGALS2 IL1R2 SMIM24 CASP1 TAC3 ITM2B SLC2A10 SCARB1 TTC39C ABCC6 JAML CD4 TRADD SLC7A2 DGAT2 SRARP BRI3 LAP3 RRM2 MPZL2 TMEM97 HMGCR PLGLB2 PRDX4 H2BC11 RAMP1 SKAP2 MTUS1 FCN3 SP5 H1-10 PGK1 NOXO1 H1-2 TMEM225B AKR1C1 GJB2 LMF1 HSD17B8 SORBS1 S100A9 STARD10 CFB EPHX2 ZFP36 SLC15A4 TRIM5 HBB MASP1 ITIH1 DECR1 NTS CITED4 KLF2 SLC47A1 SLC17A2 CDHR5 ACSM2A HJV SNAP25 OIT3 HEXB PDCD4 CD68 TM4SF4 MAB21L4 ABCA5 ALAS2 IRS2 CHPF2 TSHZ2 CYP51A1 CSF3R TRIM47 FKBP11 APOL3 KISS1 CD302 SARDH RBP2 ARG1 TBC1D8 SEMA4G IL17RE CLMN ATP8B1 CRYAB CLDN5 RCN3 ZFYVE28 ACY3 LDHD HTRA1 FRK CAVIN2 TP53I3 FDFT1 RNF128 TGFBI HBA1 PCDH9 PIGZ ERP27 SHROOM1 ACSL4 CFP CCL15 SP100 F8A1 SPTLC3 HPN F10 PLIN2 IDI1 GPR34 SUCLG1 CDHR2 PPP1R16A F5 PGC RILP ARSL RARRES2 BHMT APOA4 NDFIP2 APOM BPIFB2 TMEM52B GALK1 ACOX2 SPINK1 IDUA PPARG RNASE2 F7 UBA7 ECHDC3 MUC3A PIK3AP1 UROC1 LYSMD2 STXBP6 TRIM14 PECR DEPP1 IRAG2 CLDND2 RAB12 IRF2 LY96 CTSF CA12 ITGA8 CYP4V2 FAXDC2 SLC38A11 RGN ISG20 COL14A1 ACSS3 RPS4X MAOB SYTL4 MT1E TNFRSF1B SH3PXD2A CEACAM1 TMEM139 FABP1 RBP5 DDC SIAH2 ACSS1 ACSM2B GSTM3 HLF LGI4 CEBPD CLEC14A RGS10 LDB2 CPN1 DHRS3 PLVAP ACADVL POR RGL1 H3C8 ERMP1 HSD17B2 HBA2 GLYCTK APOC3 PSAP GRHL1 ASGR2 GSTO1 PCP4L1 FST PROS1 ABCA1 TIPE1 CLEC2B CPD ITPR2 SELENOO HHIP CETP FABP5 TGFBR3 FYB1 APOA5 TMEM59 PNP ROBO2 AGMAT TCEAL5 AGXT ARHGAP6 CPEB2 SAMHD1 GYPB PLOD1 SSBP2 JAK1 MT-ND3 ATP2B2 HS6ST2 SPINK4 C6 MYO7A DUSP1 ALDH1A1 GPC3 ACOT13 LDLR PAM SLC38A4 SULT1A2 RPL22L1 REEP5 CPED1 LOXL4 WNT5A GYPA B2M ALDH1L1 FGF23 FCGR3A GGH NAGLU TMEM37 GPR183 DLK1 AGT PSME2 OVGP1 TYMS CLYBL SNAI2 SRPX MICALL2 MORC4 C8B USH1C FMO1 KLF10 MEIS2 CA5A ADH1A CXCL14 CXCL16 ATP2B1 SQOR SERPINE1 NAT8 IRF1 GRN C4BPB TJP3 DPYS MS4A6A CYP8B1 PDK4 LST1 MTSS1 NAPA NID1 C8G F13B SLC17A9 ABCC2 BANK1 SERPINF1 BEX1 CSRP1 PCSK6 LPAR6 LAPTM5 H2AC8 AGFG2 DENND2D FABP3 STAT3 KLKB1 CYP4A11 TM4SF5 CYB5A IL4R MT1M FAM167B ACADSB ITGA2 AIF1 CRYL1 ECM1 HSPA1B ETNK2 IGFBP1 ALDH4A1 APOA2 AVP MANBA GUCY1A1 GAS2 FAM241A CTSA PLD1 EDNRB IL6R CAMK2N1 ARHGDIB HYI TFF3 OLR1 COPZ2 DIO1 PYGL SCGN CASP8 SRGN SLC67A1 MOCS1 MAGEH1 PLG ARAP2 IGSF1 JUNB LFNG COL2A1 CYP3A5 RAB37 ITIH2 GBE1 PRPS2 MICA SPP2 IGFBP2 AGMO ENPP1 CEBPA CCBE1 ATP10D TGM2 PDGFRB GSTA2 DCDC2 OAF APLNR ATF5 IKBKE NFIC HMOX2 LRRC61 RIDA SGIP1 PARP14 RBKS PPBP DNAJC22 PRAP1 FLI1 FUT6 ARHGEF40 C2orf72 TEK HS3ST3B1 GRAMD2B PLGLB1 SLCO1B3 C1QA NGEF SLCO2B1 ATAD2 C1QC INPP5D FNIP2 TCIM ITGB2 CHCHD2 ABCC3 ALDH3A2 NT5E CD53 CPB2 XBP1 FXYD2 NUCB2 TIMD4 ZFP36L1 NPR1 FRAT1 SOCS1 ARID5B FAM111A CASP7 DOCK5 TM4SF18 TBC1D2B AKAP7 CPM RASGRP2 ERO1B TMT1A APOL6 FAH CYP27A1 PAQR8 BTN3A1 SERPINF2 SCN9A IL13RA1 AMBP CLEC4M STING1 CCR6 ACSL5 CCDC68 LRMDA H2BC9 SERPINA10 SKAP1 SUSD3 GMNN HPGDS VCAM1 MIA2 DEPTOR ITIH4 VSNL1 CAT ANXA5 MTTP ACP5 TCEAL8 HRG LY86 TSPO2 GGT5 HPD S100P GALT VAMP5 SELENBP1 DKK1 PLXND1 LYL1 TLR5 MEGF9 ADGRL4 HLA-B CORO1A HPX MGLL UBE2E2 GDF15 TMEM140 CP TSPAN8 INSIG1 SPON2 APOL2 GZMK CHRD CYP3A7 BCAM EPS8L3 EPO SMIM1 MT-ND5 GLIPR1 ABCG2 UHRF1 CDA HABP2 GSTA1 ETS1 DCN CCL23 RELN GNS FETUB EPAS1 BLVRB TRNP1 HYAL1 SLC22A9 SLCO1B1 CHPT1 S100A4 KLF12 SERPINA4 HSD3B7 TM7SF2 LAD1 MASP2 CLDN1 TENM1 RCAN1 C1orf116 LBP PRNP ARSA PCNA SYTL1 ACSS2 PNMA3 LRRC32 LEAP2 STARD4 GFOD1 GPHA2 SEPTIN6 MT-ATP8 HEMGN PROC PLP2 DHFR UNC93A MIF PRLR TNFSF10 BACE2 MPV17L MBL2 NFIL3 POMC OAS3 NDRG2 SPATS2L H4C5 PTPN3 BICC1 CD14 FAM162A
Column: EMS151900-supplement-Figure_7_Source_Data.xlsx-Alignment_DEG-Unnamed_6

Genes (2102): HMGN1 LMNB2 TCF3 SLC22A3 PELI1 PROSER3 ZXDB TIMP2 ZNF620 ANKRA2 RPSA SIRT2 FLCN DUOX2 HILPDA GAB2 ARHGAP44 RRAS2 B4GALNT4 MAFG L1TD1 LSM4 CHST3 PCDH17 ACSL1 RGL1 SHROOM3 INPP4A PABIR3 CAVIN3 PROSER2 TRABD2B FGFR4 RCAN3 NXN SINHCAF NBPF12 MTCL2 PGM2L1 SERPINB1 PKP3 FOXA2 GATA3 PSAP COL26A1 WIPF1 ZNF738 TM7SF3 DYNLT3 STK26 HIPK2 ANKRD13A SLC7A8 PEA15 GJC1 ADAM9 TMSB4Y ZNF462 MLLT11 PPDPF WDR54 ARL4C ACTC1 PITX1 HCFC1R1 MMP24OS CD59 RPL26 ANKRD40 KCTD1 DDX10 TMEM14B CFAP20DC PRSS22 GYPC IGSF3 PLCD3 CCDC81 KRTCAP3 AHNAK AIF1L TBC1D24 PKN1 SLC35F2 LRRC8B RBMS3 CRY2 MCC MANBA NIPSNAP2 TM2D1 RAB27A MMP11 NDRG4 CMTM7 TMEM255A FAM161A ARFGEF3 HELZ2 RFXAP AK4 LARP4B NLGN4X PORCN TCF4 CDK6 ZFP82 ARPC2 RRAGC RBM46 RAD23A UCHL1 IER5 TCEA1 ARHGEF26 SPA17 DBNDD1 CCDC34 BRI3 PTGR1 PLCB3 PPFIBP2 GRHL2 SOCS2 COLEC12 PARP6 RPL5 TNFAIP8 KEL BRD7 LRP10 MITF NFKBIZ SIPA1L2 KLRG2 CLIP3 PGM2 COPS9 PTBP3 S100A10 MIDEAS EIF5A SKIL TMEM144 YTHDC1 PXDN RAB15 KLF9 PLCXD1 VCAN TNC RAB11FIP4 PTPRU PCSK5 TMEM63A FSCN1 SYT13 UBE2H C18orf54 ROBO2 EFEMP1 ASPNAT NFKBIA WSB1 HMGN2 ZFP14 UBAP2 SERPINH1 LITAF NECAB1 FGFR2 VEGFB RASSF6 TRAF3IP2 SOX4 NPM2 TESMIN CEP15 CYSTM1 PLA1A ARHGAP39 SLC25A29 ENO2 BPNT2 TNFRSF21 FBXO2 ALDOA GIGYF1 MACROH2A2 FBXL20 SPATA7 LIMD2 LYPD6 GPR37 UBE2E2 MALT1 SRSF3 NUDT19 TP53 ITGA3 NREP CLMB FBXO6 ZFR2 PGK1 IRF2BPL ADAMTS1 NALF2 CPEB1 ARHGAP42 NOL3 ZNF682 PXK LGALS8 TMEM64 TMEM65 GTF2I PHF19 DYNLT1 MKNK2 ASAH1 SLC6A8 NKD2 MEIS3 NUTF2 BCL7C CTIF TSPAN2 LGI2 ABCG2 SMAD3 BBC3 RPL39L CADM1 NPY IQCK UBE2Q2 ORC6 HNF1B FRAT2 EFS STMN1 ZNF557 CYP2S1 LRFN4 TNFRSF19 BBS9 GSTA2 DYNC2I2 EEIG1 ANXA1 EPOP WWC1 TULP4 FOXA1 SETD5 PBX1 LIMCH1 PLXNB2 ARPC5 COL5A1 RCN1 EPHA4 GPAT4 CENPK CATSPERG RPS27L IGF1 CDH3 SUMO1 MAP1A ZNF500 DBN1 BRCA1 CHEK1 DTNA DYRK1B XYLT2 CACHD1 AEBP1 YBX2 EXPH5 MARCKSL1 ARPC1B FAT3 YBX3 ZNF48 DKK3 SUMO2 CPNE8 CST4 NRCAM APOBEC3C ADAMTS7 PDLIM4 SSBP3 MTURN EZH2 FBXO16 BMP1 H4C3 MCRIP2 GPR160 FBXO34 FMOD FNDC4 MRPL18 CSRP2 TMEM106C RSPO3 CDC42EP2 TPK1 HEPH GPC2 UBC CTNNAL1 ISCU PRR13 HBQ1 NSD1 PFDN1 APPL1 MYLIP SPIRE1 SAMD14 OAZ1 DUSP15 TRIM17 FHDC1 SH3RF1 TMEM132A RASD1 YWHAZ CFD CHD1L CDCA5 HNRNPA1 SRGAP2C AXL PLAC9 WNK3 PRAG1 BRSK2 ADGRB3 RHOBTB1 MCL1 VASP TICAM1 ZNF117 LPIN2 BCL3 NTN1 TMPO FAM76A AREG MSX2 VMP1 ISYNA1 TP53I3 AFF2 ALPK2 DMKN MFAP2 NR6A1 STX12 PDZRN3 SYT17 ZNF114 ARHGEF5 PTP4A2 EIF2AK2 TPST2 MYD88 TRIB3 TUBA1C TCEAL3 COL4A1 PAPSS1 SPTBN2 CEBPB HNRNPH1 DUSP18 CELF2 PPP1R9A DAGLA GREB1L CFAP36 TSPO TRADD MICAL1 DACT2 PLEKHG5 RESF1 COL1A1 GREM2 PAQR7 IHH ADGRL3 IER2 TPM1 TSPAN15 LMNB1 HOMER3 PTPN5 PDGFA TYMP N4BP3 TRIM71 STEAP1B LAMB1 UBE2M CTTN UBE2D2 DYRK2 TOM1L2 RPL9 TUBB2B PXN CFLAR DPYSL2 TGFB1I1 ODF2L LYPD1 TTC9 KLF3 GNAL BAMBI HSBP1L1 EPSTI1 EPB41L2 CFAP91 RIPOR1 PLCE1 PKDCC TIAM2 TMPRSS13 ZFY LDAF1 SERTAD1 MSH6 DNASE2 WSB2 EPPK1 CD81 NIBAN1 DOCK9 CMBL ITGAV PKMYT1 S100A6 USP53 DENND2C LGALS3 FAM89B FZD2 LRRFIP1 CFAP251 ANKRD11 VWA5A FAM184A ERRFI1 EZR WASL NUDT18 ZNF286A FAXC KNOP1 GJA1 ABCA7 OGFRL1 SEMA6A TP53INP2 YPEL2 NEFM YWHAH CTH ZBTB8A CD24 RAC3 SLC37A1 NQO1 ZNF93 SLC2A3 PGAP6 MRC2 ABCC4 CPD ARHGAP5 PRSS23 ZNF793 CNN2 HMGB2 CENPA RABL6 CRIM1 B3GNT7 NR2F2 NAV1 ZNF611 TNIK KLF6 CCDC141 FLNC DAG1 NECTIN1 TVP23A SH3BP2 FERMT2 APBA2 AGRN RBM47 OCIAD2 RHBDF2 ILDR2 S1PR3 CACNA1H HPGD BLOC1S2 SLC38A2 RIC3 PPP1R13L ENC1 RIMKLB NUDT14 CCNB1IP1 AP5B1 EGR1 KMT5A SLN CALM3 RBM24 TLE3 FLRT2 DPCD PPP1R3B GPM6B RGS5 BMPR1B PARPBP LASP1 LRATD2 SCNN1A PCDHA12 FUNDC2 TACC2 ITLN2 CDV3 CCDC112 TMEM106B EIF4EBP1 EIF1AY F11R ZNF432 ARHGEF10 CLIP4 CDC42EP3 ARL4D NPIPB15 OTX2 CAB39L RASL12 ACTN4 NBDY HMOX2 HES4 DDIT4L TRPV6 PAQR4 HIF1A SAMD12 SKA1 RNF187 PRR5 NLGN4Y CFTR MFGE8 FLNB COL4A4 TIMP1 TENT5A PMAIP1 TNNT1 PRSS8 NUDT4 PPP1R15A G2E3 PLEKHB1 MRAS KCNMB3 MAP1B EPCAM SESN2 PLPPR3 MXD4 CLTB ATP6V1E1 KPNA2 FBN2 SAXO6 THSD7A SYNE3 GPX2 SP8 TANC1 SEZ6L2 LCP1 DEPTOR TLCD2 SERPINB9 PHKA1 EVA1B RAB11FIP5 CDKN1A WDFY2 ZNF37A HLA-DPB1 DBP HSPA12A MESP1 UBE2S PIDD1 TBC1D9 ST8SIA4 PAQR8 RAB5IF GAL CKS1B SACK1F GDF15 NEU1 TRIM38 UGT3A1 YJEFN3 IQGAP1 TMEM54 SLC7A11 RAC1 ATF3 S1PR2 SALL4 PRICKLE1 CEP19 ARMC9 ARL6IP1 NRG1 PLPP2 CEMIP2 EDA2R NPDC1 HMGB3 FOXP4 RPS3A TOR1AIP2 ABCA2 SRF CBX6 LMCD1 C6orf132 TMTC1 FSTL1 SELENOW NUDT1 UNC5B PODXL ZNF814 EIF2AK3 RNF212 C2orf15 LY6E CRELD2 IFRD1 CBX1 NMRK2 B4GALT5 DPYSL3 TPD52L1 SPINT2 RGS2 LHX1 ERVH48-1 ST8SIA2 LRRC75A DRAM1 ZC3H12A PRTG TSPYL5 CCDC71L SUSD6 CNKSR1 TMEM80 CPE MAPK8IP1 RPL3 SPTBN1 ID3 FDXR RECK APLP1 ARRB2 FXYD6 ZNF606 PPFIBP1 IQSEC2 PTTG1IP SHISA9 RASEF UXS1 SASS6 FAM174B H1-10 TSPAN13 ACO2 CEP162 FAM135A WBP2 GASK1B AUNIP SLC7A5 SKP2 GADD45A PRSS1 MDK PCGF1 TGFB1 VIM CLMP B3GNT2 FARP1 TPX2 FRMD4A GLS DUOXA2 CRISPLD1 PHPT1 ARRDC3 PABPC1 ZBTB16 PLCB1 MYRF SELENOM PRXL2C LRRN1 G6PD VAT1 MYH9 PLCL1 ACTA1 DPP4 NEDD4L ASAP2 XPR1 MCM4 ODC1 MIDN PRKCE CCNI ZNF431 RASGEF1B MGAT4B KCNS3 FGD6 IRF6 B4GALT1 TLN2 RRP9 KPNA3 JADE2 B3GALT1 CXCR4 ACTB PLK3 VLDLR GATD3 RPP25 ERBB4 KCNG1 JAG2 PRKX CKS2 MPPE1 ZNF101 ANKRD6 IRF7 PLTP TTC3 H2AC25 FZD8 PSTPIP2 TUFT1 CD200 CDKN2A TBL1XR1 CELF4 PLAAT5 RPS16 SFRP1 BLZF1 SLC7A7 CA11 LARP6 RRM2B TMEM191B PDLIM3 CREB3L1 KCTD12 PARD6B RBPMS HACD1 KCNMB4 PLEKHH1 CAPN2 RAB20 NCAM1 MYL9 HRAS SPATS2 RASA2 C10orf95 NT5C3A AVPR1A SCN7A MYO10 UNC5D RENBP TJP1 H3-3B HOMER2 AUTS2 ARHGEF35 EIF4EBP2 ID1 DUSP14 ARHGDIG CCND3 GLIPR2 TUT4 AMOTL1 PRICKLE2 SPRING1 PLEKHG6 DDB2 BAK1 RMI2 BCAT2 B3GAT2 TAGLN2 FAM227A GAREM2 NIBAN2 SELENOV L3MBTL3 WFDC2 MYL7 SNX8 CYB5D1 VANGL1 FZD7 ZMAT3 TRIM16 BRD3 PFKFB3 TXNRD1 CBX2 HNRNPAB SCRN1 FILIP1 RCN2 AGL CHD7 SLC1A3 CUBN CHAC1 SHISA5 SPDL1 SOCS1 PTGES3L SMAD9 DBF4 TMEM88 SSBP2 TMC4 WIPF3 SPSB1 CDC42SE1 CNN1 PGF PCDHB5 SESN3 PHLDA3 LBH MMP24 HIP1R NDFIP2 KCNQ2 PLEKHH3 GRB7 POLH G0S2 AMN1 TACSTD2 MGAT5 PCBP4 NUP155 GAS6 MDFI CAMTA2 PDLIM7 RND3 WDR1 HAS2 RHOC MIS18A SALL2 NPPB SH3BP1 GULP1 VANGL2 SOD3 TMEM147 CREG1 BMP7 PGGHG PRIM2 RGMB ZNF615 C19orf81 PARM1 CCNE1 YBX1 ALDH1L2 FAM229B DSTN RRAGD DCPH1 MYADM EFNB3 SNCA RPS4Y1 SH3RF2 AKNA LPCAT1 RAP2B DNMT3B FNIP2 WDR86 QSOX1 CCDC80 NPNT PHACTR2 MZT1 TP53INP1 ZNF430 ANKRD29 KLHL24 C12orf75 OVOL2 CDCP1 MARVELD3 AGPAT2 TRIP13 SPRED1 FBN3 ZNF254 PELO P4HTM CEP89 PLK2 GPR157 TRAF4 PXDC1 FREM2 TMPRSS2 FUT4 SCD5 PTPN14 MBOAT2 ADM PCSK4 TFE3 KCNK1 TRIM25 NEXN NDRG1 FGFR3 NBEAL2 POLE SPHKAP RNASE1 PLEKHO1 LETM1 FZD3 ZC3H4 CHAF1A CEP70 GALNT18 CCNJL TMEM51 PLPPR2 S100P NCDN GLCCI1 HIGD1A FZD4 EFNB2 PVR RNF150 PKIG RUFY2 BIN1 FGFR1 DEK CAPN5 ITPR3 ATP1A1 ST14 BARD1 PPP1CB SDHB GPC6 ROR1 CYYR1 DSG2 IL6ST CLCF1 VEPH1 PIP5K1B CTNNB1 MRS2 DPEP1 BMF HID1 MAPK13 MAPKAPK2 PIP4K2C CAMKMT ALMS1 PRR36 NFKB2 SOX11 EML1 TNFRSF1A ZNFX1 MYEF2 PPM1K GNPDA1 WEE1 GAA SH3GLB2 TBX3 MRPL42 ZDHHC2 SLCO5A1 KRAS UGCG ZWILCH OSBPL3 ZNF618 EGF PRKCH NASP MORC4 TMEM47 PRRG1 SPINT1 EBPL CLDN18 CDH24 FAM110B FLNA ANKRD50 IGSF10 C20orf96 USB1 STK39 SMAD7 DCLRE1C TP53I11 PRDM1 GPM6A MAD2L2 TSPAN12 LMTK3 SLC3A2 ILRUN PTPRM IRS1 ABR GPR161 DYNLT2B FAR2 TMEM125 DPYSL4 CYP2R1 CARMIL1 ALDH1A3 FGF13 RNFT2 MDM4 CNN3 DDIT4 DPPA4 GLRX5 SPATA6 DNAJC15 SCARB2 GNG7 TBC1D7 GCNT4 MARCKS ZNF292 ACTA2 JAG1 HSPG2 EPAS1 SMPDL3A CDKN2B PTPRS NSMCE3 UPB1 ANXA8L1 KRT19 TRIM59 KLC3 PNRC1 PRKAB2 CTSV PHF14 INA EML3 TMSB15A PFKP ABCA1 TOR4A SRGAP1 EIF1B DUSP4 CXXC4 ELAPOR2 PSTK TAX1BP3 ABO PCSK1N FSTL3 CLIC6 CCNG1 MTA2 LPP SLC12A2 SLC25A33 ADGRL1 SLC35F6 CECR2 IGF2R RASSF4 IGDCC4 APELA CCKBR KIF3C KLHL5 XTBD1 CAST HS6ST1 ERI1 POPDC3 MECOM GPRC5B IQCE NHSL3 NEFL CCN2 INPP5F TNK1 ZYX SAMD11 CSF1 CCDC157 NOTCH3 NES CHCHD10 ADAMTS19 CIB2 COL18A1 GABRB3 EFNA5 SPMIP5 NRGN BEX3 MCM8 TLNRD1 RETREG1 ZFAND5 CCNG2 ZNF880 USP2 AP1S2 RCC2 PWWP3B ABRACL ZNF785 FZD5 C21orf91 SLCO2A1 RNF41 MAFK TRAM2 RFLNA SLC29A4 FANCD2 PLSCR1 CYTH1 FAS NKX2-5 HSPB8 SPX MYL12B ARL4A HK1 LHFPL2 BSPRY PROCR SEMA6C CRYM RTN2 MATN3 CENPH SOX9 ATP6V1F C8orf58 ACVR2B DSE WWTR1 ZNF165 PDGFB TYMS TES MED12L DOCK5 ACTG1 NRIP3 CITED2 SBF2 CHML PCLAF AMHR2 RBPMS2 DENND2B MAP3K1 COL4A5 PLEKHJ1 CLDN6 GMPR SLC48A1 ALKBH6 SLF1 AKR1B1 ANOS1 NDUFAF8 TSPYL4 TEDC2 GNB4 MPZL3 WWC2 SANBR DNASE1 HSPA4L MICALL1 COL22A1 ATP2B4 FBLIM1 SERPINE2 PAK6 FHL2 SLC1A5 UBALD2 CEP85L LIN28A SRM EVA1C EFEMP2 RPS6 RECQL4 SULF2 ESRRG UACA ZNF280B MYL12A PLA2G15 MYL6B TMEM92 ZNF681 SLC38A5 TSPAN33 ZNF568 UGT3A2 MID1 MDM2 IGFBP6 FUT8 PTMA ANKRD1 STK38L SLC26A2 PYGB DYNC2I1 SDC3 S100A16 KLF8 SYTL1 GPX4 PPP2R3A MFAP3L DRAM2 MSI1 CALM2 GPC4 RAD51AP1 S100A14 NPB NR4A1 ISG15 SLC38A1 CALD1 MAP7D1 CTNNBIP1 DUSP8 TLE2 ITGA5 SLC16A14 CDC50A ANXA5 FANCA CDR2L MAGEL2 TBXAS1 GRIP2 SLC43A2 EPS8L1 ABHD12 PAWR GCNT1 PNPT1 CHST9 UPP1 GADD45G CLSPN BTG2 IL18 KCNJ3 NABP1 ALPK3 BASP1 EPHB2 IGDCC3 AOPEP ACTN1 FRMD6 ZNF608 BAG3 WARS1 RAB17 MBTD1 SBK1 PCDH10 AMOT SLC44A3 TAGLN PACSIN2 SLITRK4 TYRO3 IFI27L2 BCL9 ZNF43 UBAP1 OTULINL RPS3 ATP11C FAAP24 NPAS1 BRD3OS OPTN MYOF ANP32B LAMA1 EMB SNX24 PPP3CA SH3BP5 SERINC5 SLC68A1 MAP1LC3B HK2 FAM107B SALL1 NPM3 METRNL SAV1 SMPDL3B DDIT3 KIF5B CNKSR2 CTBP2 PIM1 ZBED3 HRK C20orf204 PIK3C2B CYB561 ADARB1 RIT1 CAPN13 NAMPT PSAT1 WTIP MYO1E GYS1 ATP6V0B RND2 AP4M1 RBM8A TSPAN5 FLRT3 PITX2 MICAL2 YPEL1 KRT8 IFNGR1 AJM1 BMP6 ATF4 GFPT1 CENPV ZNF703 TNFRSF10B CCND2 DIO3 COL6A1 JPT1 SLC1A1 ZNF468 OLFM2 FANK1 FAM89A C5orf24 SLC12A7 SLC16A9 TRIM69 SPTSSA AMIGO2 HES6 CASK TUBB4A ERMP1 NINL DPP7 SCUBE1 SET ASPH ETV3 ENAH AGO2 SARM1 GINS2 MOB3B DOK6 COTL1 BCAT1 ADAM19 LPIN3 CDH2 NAB2 MAPK4 FRZB KLHL23 ARHGAP24 CRB3 PPP1R14A NYNRIN RCAN2 COL23A1 RCAN1 EIF2AK4 ARPC4 SDC4 COL4A2 OVOL1 GCLC RNF145 LRRC8A RAB6B MMS22L SAT1 EPHB6 TMEM98 EPHB3 UBE2T FAM13A JARID2 EPB41L4A PRR15 RGS17 SLC20A2 RUNX1 DUSP23 TRIM2 PLXNC1 FAM174C PODXL2 ORAI2 CAV2 SOCS3 CHLSN XXYLT1 SLC29A1 PTPRF TPM4 CCN1 PCDHB2 IL6R H2AX ZSCAN16 AMMECR1 SBSPON MXRA8 CMTR1 ZNF486 RAB3B NUAK2 CCDC74A EFHD1 EDARADD DSEL ARG2 PWWP2B DYNC2H1 RNF24 SYNE2 SRGAP2B INTU DLL3 MERTK ATOSB ZNF397 MAGI1 ENHO VIL1 PPP1R18 OAZ3 TLE5 EPHA2 PKM SLC4A8 CSPP1 IMPDH1 EPB41L3 HPS3 TDRD7 GATA4 EEF1B2 FAM13C BCL2L1 ELL2 GPD1L PER2 SLC5A3 SERAC1 SLC7A3 EHD4 RBCK1 PHLDA1 INTS6 KCNJ16 MORN2 C1orf56 MRPS6 GPC1 FRY CDCA4 TPM3 SLC7A1 FAM50A KIAA0040 MSRB3 FABP5 GDF11 SMAGP NPC2 SRGAP2 KIF1A B3GNT5 SH3BGRL3 TTN GRK3 SEMA6D SLCO1A2 LIFR PALLD FAM117B CLDN4 CLDN7 RALGPS1 GAPDH MIEN1 PDE10A CNOT9 MMP23B SMIM10L2A TSC22D3 IGF1R MIIP SH3BGR ARRDC4 PRNP RHOF H1-0 BMP2 MTCL1 PRKAG2 KRT7 DGCR6 KCNK12 EXT1 USP1 PMEPA1 AGPAT4 BEND6 SMIM29 PCDHA10 SYNGR3 TMEM160 SQSTM1 RDH13 DTYMK ROR2 PFN2 TPRN PLXNA1 IDS SPRY2 DIAPH3 CDS1 ZNF883 CIMAP3 ANKRD33B CST1 RIMKLA WASF2 GPRIN2 GOLGA8A PML EHBP1 TRIML2 NBL1 ARHGAP22 CENPW EDA CENPN SMARCC1 B4GALNT3 JUND DDR1 PIK3R3 ID4 LYPD6B PLIN2 RAB39B JDP2 SERINC2 NUDT11 NQO2 KCTD16 DYSF CLTRN SLC17A5 CRYBG2 SLC44A2 MXRA7 S100A13 ATP6V1C1 DLL1 CTXN1 AMOTL2 MCM6 PLS3 PAPSS2 DLG1 PTMS ARHGAP28 CAVIN4 LRP2 ZC3HAV1 NICOL1 LRRC61 CDKN1C DDHD1 ITGB6 LAMP1 RNF217 MMP14 MYCN MTHFD2 DUSP5 RIPPLY3 ECT2 MYBL2 TMEM200C DTX2 PSIP1 PRSS2 CLN8 FAM177A1 HMGA1 IRF2BP2 RASSF1 CHN1 FNDC10 RGMA RIPOR2 TCHP ID2 FN1 IVNS1ABP STK17A STAT1 SHISA4 CABYR SMAD6 PROM1 TPM2 RNF152 AURKA ZDHHC7 SGO1 TPBG NBEA PTS GABARAPL1 BOK SEL1L3 LMO4 ZFP42 RASSF8 TTC39A HMGB1 CASP8AP2 NMB ZFP36L2 TFCP2L1 EIF1 MSANTD3 KIF5C PPP1R14B SPARC LAMA5 ASNS LUZP1 SLC25A36 NAPA FBLN1 IFT22 LYST OSBPL10 PIM3 GLB1 ME1 TTLL7 ZNF600 JCAD SLC25A6 NETO2 PKP2 TGFB2 ATP13A3 ALDH3A2 HAGHL TRIM56 ZNF625 CLDN3 KLHDC9 NCOA7 HIF3A WLS TAC4 ITSN1 RAB31 TCF7L1 TUBA1A GNS ZNF765 CAPRIN2 GINS4 REEP1 GPR87 NTN4 MXI1 RIN2 SLC20A1 PDE5A IGFBP5 HTATIP2 HERPUD1 CHD2 RAI14 ARHGAP10 ADAMTS12 RHOBTB3 PPP1R12B ZNF419 CPEB4 DNMBP LNX1 FNBP1L SMYD4 SNAPC1 PNN PDLIM1 ADA ENSA WNK2 RNF213 HS6ST2 TMEM74B H2AZ1 PTPN13 CTDNEP1 ADCY2 IGLON5 RHOU MYO9A UTY NUCKS1 TFRC HNRNPD SH3PXD2B TLE1 GALNT12 SHC1 DLGAP1 ADAMTS9 NOSTRIN EDNRA ANXA2 WASF3 NRXN3 REEP2 FADS3 NEBL CLIP1 CHIC2 PTCH1 CYB5R2 ZNF253 FOXH1 RAB10 PELI2 AJUBA RPS19BP1 HABP4 TVP23C R3HDM2 MYL6 ASRGL1 HYCC1 IDH2 ZDHHC21 PANX2 GPRC5A TNFRSF12A ARHGAP8 AKAP12 SOX15 TEAD2 C4orf46 TENT5B ZNF670 IER5L STC2 VEGFA PPL PTK2B NOVA1 SLFN5 ZNF813 TCN2 ESRP1 IER3 TSKU RPS6KA5 KIFC2 HESX1 SNTB2 NLGN2 DPPA3 DRAXIN BAX BCR NUAK1 RAB11FIP1 UAP1L1 RABL2A RNF115 SPSB4 RAB25 METRN SLC39A1 ITGA6 MELK BTG1 BCL10 BATF3 PPARD ZNF552 NIPAL3 DNAAF4 EMP2 HNRNPA1L2 ANAPC15 IL17RA P4HA1 TMEM62 LTBP1 SLC25A4 PLCD1 GAS7 MAN2A1 CDYL2 JOSD1 EPS8L2 FZD6 CSRNP1 ELF3 FOXM1 GTF3C6 RTL9 DCHS1 OAZ2 MAP1LC3A UBL3 PAM IFT81 UBASH3B P3H2 PTPRD MAPK10 TMC6 RIPK2 ORAI1 GAN RNF114 DAAM1 PCDH7 SIAH2 LAD1 CCP110 AMZ2 ST6GALNAC2 PDP1 BTG3 SIPA1L3 MEST KLF5 TC2N NBPF9 IL17RD ARRDC2 CDKL5 SLC6A6 SGK1 TIGAR GALNT10 SDK2 GPCPD1 ZNF488 GTF2A2 TUBB6 CCDC68 ZNF480 ZFHX2 WWC3 IMPA2 MYCL SBDS ZNF124 ASTN2 CRACR2B ADD3 COL4A6 KIT ZFP36L1 BCL9L SOX17 PDGFRA CKB PIGS HMOX1 GATA6 TET1 RASL10B ITPKC LIMA1 TRIAP1 JADE1 PCP4 ANK3 VCL CDH6 CCDC122 SLC35G1 LTBP3 CNFN HEG1 MAZ SYTL5 MACIR RPL7A PER1 GRAMD1B HELLS BCAR3 ARSG DDAH2 NFE2L3 TMEM185A CXorf38 ANXA3 FBXL15 FOSL2 TUBB2A RASGRF2 LOXL1 DACT1 COL6A2 LIMS2 PLPP3 NCK2 JAK1 MOSPD1 ATP1B1 PSD3 TENM3 C3orf52 GCLM S100A11 KRT18 CCDC51 LAMC1 NBPF15 GNA13 TTYH3 CRABP2 CRIPTO AEN APEX2 MEX3A BTBD3 SMOX ZNF385A CYP1B1 RNF8 ZC4H2 ZNF677 PLAAT3 CBX4 F3 TCP11L1 CDC42 AMH FAM241A STX3 SPATS2L MAP7D3 PTP4A1 EIF4E3 SYNC RNF32 F2RL1 NLRP2 RAD54L RIMS3 INKA2 SETD7 ELFN1 GNB1 C3orf80 LEPROT P3H3 SNN LIPH APC AP1M2 ST6GALNAC1 RASL11B FILIP1L CHCHD6 PKIB SAPCD2 SLC6A9 PSMC3IP KIF26B TGIF1 MFSD12 ITGB8 MRAP2
Column: EMS151900-supplement-Figure_7_Source_Data.xlsx-Alignment_DEG-Unnamed_12

Paper: PMC7617064 (part 19 of 20)
